Source: Rummagene, which extracts columns of genes from supplementary tables. Genes are given as human symbols even where the study used another organism, and not in the table's order.

Genes (16): ACE, ADH1B, ALDH2, ANXA2, ANXA6, BMP6, CR2, IGFBP3, MTHFR, NOS3, PON1, TNFRSF11B, TNFSF11, TYMS, VDR, VEGFA
Column: Supplementary_material-Suppl.1-s1.docx-0-Gene_Name

Genes (29): A2M, AKT1S1, APOA1, APOD, BACH1, BMP6, C4A, CASP1, CASP8, FBXO43, FGG, IGF1, IRF8, LRP12, MGST1, NFATC1, NLRP3, RIPK1, RUNX2, SERPINA1, SETD1B, SOX5, SOX6, SOX9, THBS1, TNFRSF11B, TNFSF11, TYROBP, VEGFA
Column: Supplementary_material-Suppl.1-s1.docx-1-Description_of_Biomarker

Paper: PMC11631174
